Source: Rummagene, which extracts columns of genes from supplementary tables. Genes are given as human symbols even where the study used another organism, and not in the table's order.

Genes (10): ADIPOQ CARTPT CCK GHRL LEP LEPR MBOAT4 MC4R NPY POMC
Column: 41598_2022_5496_MOESM1_ESM.xlsx-Supplementary_Table_S1-Suplementary_Table_S1_Description_of_candidate_genes_and_SNPs_analyzed; 41598_2022_5496_MOESM1_ESM.xlsx-Supplementary_Table_S2-Supplementary_Table_S2_Genotyping_analysis_of_candidate_genes_and_SNPs_analyzed_the_Breast_Cancer_Health_Disparities_Study; 41598_2022_5496_MOESM1_ESM.xlsx-Supplementary_Table_S3-Supplementary_Table_S3_Genotyping_analysis_of_candidate_genes_and_SNPs_analyzed_the_Breast_Cancer_Health_Disparities_Study
Caption: For this study, 78 SNPs from 10 energy homeostasis genes were included (Supplementary Table **S1**)  Supplementary Information

Paper: PMC8813998
